Gene lists read by software from the paper's tables and supplementary files (Rummagene). Names were converted to human gene symbols, whatever the organism studied; row order is not kept.

Genes (8): CTBP1, DDX54, ELOA, NOP58, RBM25, RPS11, SLTM, SMARCA5
Column: cd-25-0629_supplementary_table_s1_suppst1.xlsx-Table_S1-Unnamed_2

Genes (1043): AAAS, AARS2, AASDHPPT, ABCE1, ABHD10, ABHD11, ACAA2, ACADS, ACADVL, ACAT1, ACBD3, ACO2, ACP1, ACSL3, ACSM3, ACTN4, ACTR2, ADAR, ADNP, AFG3L2, AGR2, AHCTF1, AHCY, AHNAK, AK2, AK3, AK4, AKAP8, AKAP8L, ALDH18A1, ALDH1B1, ALDH1L2, ALDH4A1, ALDH5A1, ALDH6A1, ALDH7A1, ALDH9A1, ALDOB, ALG1, ALG5, ALYREF, ANKRD12, ANLN, ANP32E, ANXA1, ANXA7, AP1S1, APEX1, API5, ARF5, ARG2, ARHGAP5, ARHGEF2, ARL1, ARL6IP5, ARPC1B, ARPC3, ASNS, ATAD3A, ATAD3B, ATL3, ATP2A2, ATP5F1C, ATP5F1D, ATP5IF1, ATP5ME, ATP5MG, ATP5PD, ATP5PO, ATP6V1A, ATRX, BANF1, BAZ1A, BCAP31, BCAT2, BCKDK, BCLAF1, BDH1, BNC1, BOD1L1, BOP1, BRWD1, BRWD3, BTBD1, BTBD2, BTBD6, BTN2A1, BUB3, C1QBP, C1orf116, C1orf35, CACYBP, CAD, CALU, CANX, CAP1, CAPRIN1, CAPZB, CARS2, CAV1, CAVIN1, CBL, CBLL1, CBR4, CBX3, CCAR1, CCAR2, CCDC106, CCDC12, CCDC86, CCNT1, CCT3, CCT4, CCT6A, CCT7, CCT8, CDC40, CDC5L, CDC73, CDCA2, CDKN2AIP, CEBPZ, CELF1, CELF2, CEMIP, CENPF, CENPV, CEP97, CERS2, CETN3, CFL2, CGN, CGNL1, CHCHD3, CHCHD6, CHD4, CHDH, CHERP, CHMP1A, CHTF8, CHTOP, CIRBP, CKAP4, CKS1B, CLIC1, CLK2, CLPB, CLPP, CLTC, CMAS, CNGB3, CNN2, CNN3, CNOT1, COL1A1, COPA, COPB2, COPZ1, COQ6, COQ8B, CORO1C, COX4I1, COX5A, COX5B, CP, CPNE1, CPNE3, CPSF1, CPSF6, CPSF7, CPT2, CRAT, CRIP2, CS, CSE1L, CSTF1, CTBP1, CTBP2, CTNNA1, CTNNB1, CUL4A, CWH43, CYB5R3, CYP51A1, DAD1, DAP3, DARS2, DBH, DBNL, DBT, DCAF7, DCXR, DDB1, DDOST, DDRGK1, DDX1, DDX17, DDX18, DDX21, DDX24, DDX28, DDX42, DDX46, DDX54, DDX56, DDX6, DEK, DHCR7, DHX15, DHX30, DHX38, DHX40, DHX8, DHX9, DKC1, DLAT, DLD, DLST, DNAJA2, DNAJA3, DNAJB1, DNAJC11, DNAJC8, DNM1L, DNMT1, DNPEP, DSG1, DTYMK, DUSP23, DYNC1H1, EBNA1BP2, EBP, ECH1, ECHDC3, ECHS1, ECI1, ECT2, EDF1, EEF1A2, EEF1D, EEF1G, EEF2, EFHD2, EHD4, EIF2A, EIF2S1, EIF3D, EIF3E, EIF3G, EIF3I, EIF3L, EIF4A1, EIF4B, EIF6, ELAC2, ELAVL1, ELOA, EMD, EMG1, ENO1, ENO2, ENY2, EPB41L2, EPRS1, ERAL1, ERC1, ERH, ESD, ETFA, ETFB, ETFDH, EWSR1, EXOSC10, EXOSC2, FABP5, FADS2, FAF2, FAM50A, FAM8A1, FAM90A12, FASN, FASTKD4, FAU, FBL, FBLL1, FDFT1, FEN1, FH, FKBP3, FLG2, FLII, FLNA, FLNC, FLOT1, FOXRED1, FSCN1, FTSJ3, FUBP1, FUS, FYCO1, G3BP2, GADD45GIP1, GALNT8, GATAD2A, GATAD2B, GATD3, GCAT, GCDH, GDI2, GET4, GFM1, GLE1, GLS, GLUD1, GMPS, GNB4, GNL2, GNL3, GORAB, GOT2, GPATCH4, GPBP1, GRB2, GRHPR, GRPEL1, GRSF1, GTF3C4, GTPBP10, GTPBP4, H1-0, H1-10, H1-2, H1-3, H1-4, H1-5, H3-7, HACD3, HADH, HADHA, HADHB, HARS2, HAT1, HBZ, HCFC1, HDAC2, HDGF, HDHD5, HIBADH, HIC2, HIGD1A, HINT1, HINT2, HK1, HLTF, HM13, HMCES, HMGA1, HMGB1, HMGB2, HMGCL, HMGN1, HMGN4, HNRNPA0, HNRNPA1, HNRNPA2B1, HNRNPA3, HNRNPAB, HNRNPD, HNRNPDL, HNRNPH1, HNRNPH2, HNRNPL, HNRNPM, HP1BP3, HRNR, HSD17B10, HSD17B11, HSD17B4, HSDL2, HSP90AB1, HSPA1L, HSPD1, IARS2, IDH2, IDH3A, IDH3B, IGF2BP3, IGFBP3, IGFN1, ILF2, ILF3, IMMT, INCENP, IPO7, ISOC2, ITGAE, IVD, KARS1, KDM2A, KGD4, KHDRBS1, KHDRBS2, KHDRBS3, KHSRP, KIF11, KIF23, KIF2C, KIF4A, KIF7, KIFC1, KPNA1, KPNA2, KPNA3, KPNA4, KPNA6, KPNB1, LAMA1, LARS2, LASP1, LBR, LDHB, LEMD2, LEMD3, LETM1, LIG3, LIMA1, LMAN1, LMNA, LMNB1, LMNB2, LONP1, LRPPRC, LRRC59, LRRFIP2, LSM14A, LYPLAL1, LYRM7, MACROH2A1, MAD1L1, MAP2K1, MAPK1, MAPRE1, MAT2A, MBNL1, MCCC2, MCM2, MCM3AP, MCM4, MCM5, MCM7, MDC1, MDH2, ME2, ME3, MEMO1, MGST1, MGST2, MIA3, MIF, MKI67, MLEC, MLF2, MMAB, MMUT, MRE11, MRM3, MRPL1, MRPL10, MRPL11, MRPL12, MRPL13, MRPL14, MRPL15, MRPL16, MRPL17, MRPL18, MRPL19, MRPL2, MRPL20, MRPL21, MRPL23, MRPL24, MRPL27, MRPL28, MRPL3, MRPL30, MRPL37, MRPL38, MRPL39, MRPL4, MRPL41, MRPL42, MRPL43, MRPL44, MRPL45, MRPL46, MRPL47, MRPL48, MRPL50, MRPL51, MRPL53, MRPL58, MRPL9, MRPS11, MRPS18A, MRPS18B, MRPS2, MRPS21, MRPS22, MRPS23, MRPS26, MRPS27, MRPS28, MRPS31, MRPS34, MRPS35, MRPS7, MTA1, MTA2, MTDH, MTHFD1, MTHFD1L, MTREX, MTX1, MTX2, MTX3, MYBBP1A, MYEF2, MYH10, MYH14, MYH9, MYL6, MYO1C, MYO6, MYOF, NAF1, NAPA, NAT10, NBN, NCBP1, NCEH1, NCOA5, NDC1, NDUFA10, NDUFA12, NDUFA5, NDUFA6, NDUFA7, NDUFA9, NDUFB1, NDUFB9, NDUFS1, NDUFS2, NDUFS7, NDUFS8, NDUFV1, NDUFV2, NEMP1, NFS1, NFU1, NIPSNAP1, NIPSNAP2, NIPSNAP3A, NKX2-1, NMD3, NNT, NOC2L, NOL6, NOLC1, NONO, NOP10, NOP16, NOP2, NOP56, NOP58, NOSIP, NPLOC4, NPM1, NPM3, NQO1, NSUN2, NT5DC2, NUCLEOLIN, NUDT16L1, NUDT19, NUP107, NUP133, NUP153, NUP155, NUP160, NUP188, NUP205, NUP210, NUP35, NUP37, NUP42, NUP43, NUP54, NUP85, NUP88, NUP93, NUP98, NXF1, OAT, OGDH, OGT, PA2G4, PABPC1, PABPC4, PABPN1, PAICS, PAK1IP1, PAK4, PARP1, PC, PCBP1, PCBP2, PCCA, PCK2, PCM1, PCNA, PDAP1, PDCD11, PDE12, PDHB, PDHX, PDLIM5, PDS5A, PES1, PFDN2, PFN1, PFN2, PGAM5, PGRMC1, PHB2, PHF6, PHIP, PIN1, PIP5K1A, PITPNB, PITRM1, PKMYT1, PKP1, PLRG1, PMPCA, PNKP, PNN, PNO1, PNPT1, POF1B, POLD2, POLD3, POLDIP2, POLDIP3, POLR1A, POLR1B, POLR1C, POLR1E, POLR1G, POLR2B, POLR2E, POLRMT, POM121, POM121C, POMZP3, PON1, PPA2, PPHLN1, PPIF, PPIG, PPIL4, PPM1G, PPP1CA, PPP1CC, PPP1R10, PPP1R12A, PPP1R8, PRAF2, PRAM1, PRDX1, PRDX3, PRKDC, PRP4K, PRPF19, PRPF3, PRPF4, PRPF6, PRPF8, PRPSAP2, PSD3, PSIP1, PSMA3, PSMA4, PSMA5, PSMA6, PSMB6, PSMC2, PSMG1, PSPC1, PTBP1, PTCD3, PTPN1, PTPN11, PTRH2, PUS7, PWP2, QKI, RAB10, RAB14, RAB18, RAB22A, RAB34, RAB3B, RAB7A, RACK1, RAD50, RAE1, RAI14, RALY, RAMAC, RAN, RANBP2, RANGAP1, RARS1, RAVER1, RBBP4, RBBP6, RBBP7, RBM12B, RBM14, RBM15, RBM17, RBM22, RBM25, RBM3, RBM4, RBM4B, RBM7, RBMX, RBMX2, RBMXL1, RBX1, RCC1, RCC2, RDH11, RECQL, REEP4, RIMOC1, RMI2, RNF2, RNF20, RNF40, RNH1, RNMT, RNPS1, RPA1, RPA2, RPF2, RPL10, RPL10A, RPL11, RPL13, RPL14, RPL15, RPL18, RPL18A, RPL19, RPL21, RPL22, RPL22L1, RPL23, RPL23A, RPL27, RPL28, RPL29, RPL30, RPL31, RPL34, RPL35, RPL35A, RPL36, RPL38, RPL4, RPL5, RPL6, RPL7, RPL7A, RPL8, RPL9, RPN1, RPN2, RPS11, RPS12, RPS13, RPS14, RPS15, RPS16, RPS18, RPS20, RPS21, RPS23, RPS24, RPS25, RPS27, RPS28, RPS29, RPS3, RPS3A, RPS4X, RPS5, RPS6, RPS7, RPS8, RPS9, RPSA, RRP1, RRP12, RRP1B, RRP8, RRP9, RRS1, RSL1D1, RTCB, RTF1, RTRAF, RUVBL1, RUVBL2, S100A10, S100A6, SAFB, SAFB2, SAMHD1, SAMM50, SAP18, SARS2, SART1, SART3, SBDS, SCYL1, SDHA, SDHB, SEC13, SEC16A, SEC22B, SEC23A, SEC24C, SEC61A1, SEC61B, SEH1L, SENP1, SEPTIN10, SEPTIN11, SEPTIN6, SEPTIN8, SEPTIN9, SF1, SF3A1, SF3A3, SF3B1, SF3B3, SF3B4, SFPQ, SFXN1, SLC25A1, SLC25A11, SLC25A13, SLC25A22, SLC25A3, SLC25A5, SLC27A3, SLC30A9, SLC39A7, SLIRP, SLTM, SMARCA5, SMC3, SMCHD1, SMPD4, SND1, SNRNP200, SNRPA, SNRPA1, SNRPC, SNRPD1, SNRPD2, SNRPD3, SNRPE, SNRPF, SNU13, SNW1, SON, SPAG5, SPATA20, SPCS1, SPCS2, SPECC1, SPOUT1, SPTBN1, SPTLC1, SREBF1, SRI, SRP14, SRPRA, SRPRB, SRRM1, SRRT, SRSF1, SRSF10, SRSF7, SRSF9, SSB, SSBP1, SSRP1, STAT3, STOML2, STXBP1, SUCLG1, SUCLG2, SUGT1, SUMO1, SUMO2, SUPT16H, SUPT5H, SUPV3L1, SYNCRIP, TACO1, TAF15, TAGLN2, TAMM41, TAPT1, TARS2, TBL1XR1, TBL2, TCEA1, TCOF1, TCP1, TDRD1, TECR, TES, TEX264, TFAM, TFB2M, THEM6, THNSL1, THOC2, THRAP3, TIA1, TIMCC, TJP1, TJP2, TLN1, TM7SF2, TMEM11, TMEM201, TMEM209, TMPO, TMT1B, TMX2, TNPO1, TOMM20, TOMM70, TOP1, TOP2A, TOR1AIP1, TPM1, TPR, TRAP1, TRIM28, TRIM33, TRMT10C, TRNT1, TSFM, TSLIG3A, TSLIG3B, TSR1, TST, TUBA4A, TUBB3, TUFM, TXNDC17, U2AF1, U2AF2, U2SURP, UBE2I, UBE2M, UBE2S, UBR5, UBTF, UBXN7, UFSP2, UGDH, UGT8, UPF1, UPP1, UQCRC1, UQCRC2, USP48, USP7, UTP14A, UTP18, UTP20, UTP4, UTP6, VAPA, VAPB, VARS1, VARS2, VASP, VDAC1, VDAC2, VGF, VIM, VRK2, WDHD1, WDR12, WDR33, WDR43, WDR5, XPO1, XRCC5, XRCC6, XRN2, XTBD1, YBX1, YTHDC1, YWHAG, YWHAQ, YWHAZ, YY1, YY2, ZBTB10, ZC3HAV1, ZC3HAV1L, ZDBF2, ZFR, ZFYVE1, ZNF157, ZNF318, ZNF326, ZNF518A, ZNF593, ZNF638, ZYX
Column: cd-25-0629_supplementary_table_s1_suppst1.xlsx-Identified_Proteins_raw_data-Gene_names

Paper: PMC12580793
